Paper: PMC3519626
Source: Rummagene, which extracts columns of genes from supplementary tables. Genes are given as human symbols even where the study used another organism, and not in the table's order.

Column: 1471-2202-13-128.nxml--Gene
Caption: on a step-up multiple testing correction, with the false discovery rate (FDR) set at 0.**1**  Ethanol-induced gene expression changes in human lymphoblastsTP73HUS1GADD45AATMCASP3PTTG1CCND1CDK1CDC25CMUTYHERCC1CD40CCNB2ATRCHEK1CDK4E2F3CCNA2CASP8PCNAAPEX1PARP1JUNXRCC5FADDFASLGTNFRSF10BRACGAP1APAF1MDM4TP53HPRT1PPIABCL2MCM5MYC
Genes (36): APAF1, APEX1, ATM, ATR, BCL2, CASP3, CASP8, CCNA2, CCNB2, CCND1, CD40, CDC25C, CDK1, CDK4, CHEK1, E2F3, ERCC1, FADD, FASLG, GADD45A, HPRT1, HUS1, JUN, MCM5, MDM4, MUTYH, MYC, PARP1, PCNA, PPIA, PTTG1, RACGAP1, TNFRSF10B, TP53, TP73, XRCC5
